Paper: PMC2846472
Gene lists read by software from the paper's tables and supplementary files (Rummagene). Names were converted to human gene symbols, whatever the organism studied; row order is not kept.

Column: IJPhS-71-663.nxml--Formulation_code
Caption: All microspheres were prepared according to the formulae given in **Table 1**  EFFECT OF VARIOUS PARAMETERS ON MEAN PARTICLE SIZE AND ENTRAPMENT EFFICIENCYC1C2C3C4C5C6C7C8C9
Genes (7): C4A, C9, C6, C7, C2, C3, C5
